Paper: PMC11585503
Gene lists read by software from the paper's tables and supplementary files (Rummagene). Names were converted to human gene symbols, whatever the organism studied; row order is not kept.

Column: 12311_2024_1723_MOESM2_ESM.docx-3-Gene
Genes (15): KIF1A SPAST KCNA2 ITPR1 KCNC3 SYNGAP1 ELOVL4 GRM1 ATP1A3 KMT2B PRKCG TMEM240 STUB1 CTNNB1 CACNA1A
